Gene lists read by software from the paper's tables and supplementary files (Rummagene). Names were converted to human gene symbols, whatever the organism studied; row order is not kept.

Genes (10): ARMC8 RMND5B RMND5A MKLN1 RANBP10 GID4 WDR26 RANBP9 GID8 MAEA
Column: ijms-23-05863.nxml--CTLH_Complex_Subunit
Caption: for interpretations of altered expression of a subunit if only RNA levels are considered (**Table 1**)  CTLH complex subunit RNA protein-level correlation coefficients across cancer cell lines. Data obtained from Table S4 of Nusinow et al., 2020 [99]RANBP9RANBP10WDR26ARMC8GID4RMND5AMKLN1RMND5BGID8MAEA

Paper: PMC9180843
